Gene lists read by software from the paper's tables and supplementary files (Rummagene). Names were converted to human gene symbols, whatever the organism studied; row order is not kept.

Genes (1760): AIG1, MTUS2, ELF3, FGFRL1, ILK, SEC31B, PLAU, PGM1, XPR1, FH, TRIM37, NRDC, PLEKHN1, HID1, SEC23A, KDELR2, TRIM24, LIPE, SEL1L3, ZDHHC5, SETD7, PBX3, DGCR6L, TMEM254, KIF26B, SH3TC2, USP20, LIMD2, P4HA3, PIGR, COX7A2L, SLCO2A1, TMEM255B, IL15, CA2, SPRYD7, PEBP4, WSB2, GAB3, RPE, CAVIN1, RNF6, ITGB6, PLCB1, GNA12, KCNH1, SNRPF, ARL8B, P3H2, CHST11, KRT14, GBP7, SMAD7, RAB37, BMP2, TMEM62, PXMP4, PSMD3, ADCY2, DSG2, DYNLL2, CNPPD1, PPIF, KPNA3, SDHD, FOXRED2, FYCO1, ATP8A1, PHLDA1, TPGS1, TGIF1, JMJD8, MBLAC2, DDIT3, IPO11, BACE2, PITPNA, XPO1, TTC36, RAPH1, CNN2, TRABD2B, ANXA2, PAPPA, EXOC3L4, VIM, SLC47A1, TRMT2A, ABI1, PPDPF, JMJD1C, DCDC2B, CFH, SDHC, MORN4, MCAT, QRICH2, HS6ST1, PLIN4, MEGF10, PLD1, ZYX, PPIP5K2, SLC40A1, CRY1, GPR132, CMTM4, GPC1, ALPL, TRAPPC5, NTN1, CELF6, SERF2, UMODL1, TMEM229B, BLTP3A, IL17RC, DHRS3, COPS9, SELENOS, FRS3, GRAMD1C, CAPN15, GMPPA, HSP90AB1, DNAJC3, PNPLA7, CLN5, FBP1, BECN1, ZC3H4, GBE1, SLC66A2, KLF9, SF3B1, RBBP7, INCENP, RETREG2, TMEM198, SERPIND1, IGSF9, TAX1BP1, UGT8, SRPX, ATG4B, USP44, TBL2, MND1, TCF20, SAMD10, GGCX, G6PC3, UNC79, ARSH, IL2RB, CYB5R3, SLC16A5, MEIS1, CCDC78, COXFA4, GDA, SFRP4, FASN, PTPN11, PACSIN3, CTIF, PMEPA1, P2RX1, ACAN, DNAJB9, SLC4A11, CEBPA, PLEKHF1, MEMO1, SLC47A2, CAPN2, TST, UNC45A, DESI1, PRRG3, FAM167B, SERINC3, KCTD20, PSMA3, VWA1, SH3GLB1, ARFIP2, GDI2, TDRD7, TXNDC11, ACTR1A, UCHL1, ARHGEF6, TAS1R3, KCNK1, LRRN4, CORO2A, C14orf132, VLDLR, UQCR11, GTF2H5, DUSP16, PLCL2, TMEM150C, PUM3, CCDC73, NDUFAF5, SCEL, SERINC2, GAA, EIF2AK3, PSMA1, SLC30A9, TTC38, SUB1, PLA2G6, FABP3, SLC7A2, ARHGEF10L, CHID1, LAMC2, SUCLA2, KCNC2, ANAPC11, STX12, CSPP1, ARHGAP12, ARID2, TFG, ARID1A, TLCD4, PDGFC, BBS7, MCFD2, FEZ1, SLC22A4, GEM, LCA5, ZNF622, YDJC, FAM107B, STK25, KLHL25, CRLF1, USP5, PLPPR5, ST6GALNAC6, NMRK2, CASP2, SEC14L1, NPTX2, GRIK1, ACBD7, TMEM52, FMO3, SOAT1, RAD21, CHST12, RHOU, CDH3, SYTL2, ARMC9, MPL, GREM1, GALNT7, POLD3, SS18, DOHH, TSPAN3, RILPL2, TOR4A, FBXO22, FOCAD, MIDEAS, CD82, SLC2A8, KCTD10, LRRC59, FBXL3, DENND3, BAG5, CEP128, CDC42, LMAN1, CHMP2B, MDH1B, ADH1C, NOXA1, POLN, CHRNA6, PGR, IPCEF1, PTCHD3, KTN1, AFF2, ZDHHC20, SSTR2, ADSS1, NAP1L1, HDAC9, CDT1, ERO1A, CLSTN2, EVPL, TUBA4A, ZNF106, GBA2, SHB, SNX12, IQGAP2, MAP7D1, DCLK1, DNAJC19, RPLP1, LAMA5, BCR, ZMAT5, SDF4, CITED2, CYB5A, SCAMP3, B3GALNT2, RXRG, PTPRN2, DUSP14, REV1, CAPRIN2, CTNNBIP1, SCD, TTC39A, PAXX, EDN1, TXNDC16, ZC4H2, ST14, KRT18, NEXN, ADCY5, PTP4A3, TMC7, NBEAL2, ZCCHC2, ATXN7, ADIPOR1, LRP12, PIAS1, DPP7, DNAJB2, SLC25A42, DEGS1, MAPK1IP1L, IMPACT, CLDN2, RFWD3, EPB41L1, WNT8B, DHCR24, SLC18A1, TOM1L2, TSPO, KDF1, SPOPL, EPHX1, HS3ST1, DNASE1L3, TLCD1, WWC1, PARD6B, HACD2, TNRC6C, ARID3A, EIF4E3, PSMC5, CARD10, GPAT3, HELZ2, PLCL1, IRS4, CNTFR, MAL, PDE5A, ASRGL1, TECRL, ERLIN2, USP25, EDN2, SRD5A3, RALGPS1, VDAC2, PLA2G15, CSNK2A1, RABEP1, GPATCH1, MIGA2, RERG, TSKU, ZNF532, PEAK3, PASK, APOA1, ADAMTS9, BEND4, ME1, LGI2, GHITM, FURIN, ITM2C, HOXB3, GLTP, CBFA2T3, MGST1, RNF41, PLPP2, INPP5K, TBX1, SLCO5A1, PGBD5, SLC38A9, DDX60, CACYBP, PPT1, PSMA4, BRD3, WDR37, PSMD6, SERPING1, MCCC2, HOXB2, FOXJ2, FZD10, CLDN3, STAU2, NME7, NDUFV3, NUP155, PDE10A, SLC22A31, CRIP1, OTOR, STMN3, MDFI, CETN3, C1S, RAMP2, PCBD2, MPST, SLC25A1, FLI1, CELSR1, SARM1, HOXB6, ADRM1, NUP160, AKR1A1, IL1RAP, CXADR, MASTL, MIB1, BSDC1, ADAMTS14, STRAP, EAF1, RELN, PTPA, CFTR, TTC29, LMTK1, TIMELESS, NLN, KCTD9, PALMD, DYNC1LI2, GDE1, OSBP2, ZNF488, EIF3J, KCTD3, PSMD4, AMOT, TMEFF2, ZC3H7B, GRIA3, BBS12, TECPR1, DENND11, MAGI1, CXCR4, ADGRB3, LMX1A, SPINT1, VPS26A, PKP1, COPS3, MEIKIN, HDHD3, STEAP3, B3GNT5, SAR1A, MPP1, PTPN3, UBE2D1, MAML1, TMEM14C, MID2, MAST3, DMTF1, ACSBG2, CHSY1, DDX1, DISP1, SLCO3A1, TENT4B, UBE3A, ST3GAL4, KLF7, SPON1, NPR3, PRPF39, JAM3, CWC22, STAC, DEPTOR, GAP43, ZC3H6, GPR156, PSMA5, EVL, PTPRF, TIFA, ITGB4, HRAS, UFL1, BGLAP, SEMA3G, COPB1, CIZ1, RABIF, SCFD1, TNS4, FBXL8, CGN, DNAL1, MATN4, PFN2, ITPRIPL2, MTPN, FBXW4, NFASC, ATG12, NIBAN2, ACOX1, WTAP, BAZ1A, KIF21B, SLC45A1, CIMAP2, FGFR3, CDK7, DDAH1, UBE2Q2, ZMIZ1, SLU7, SLC46A1, SLC38A10, RLF, TMEM175, RANBP3L, CHPF, ALPK1, NUP50, SLC16A6, GATA3, SLC36A4, MKNK2, PDE9A, OTUB1, TRANK1, SASS6, KDELR3, IL18R1, PON2, RAB5A, HAGH, B3GNT9, UNC5D, DOCK3, TMEM115, KLF8, RASSF7, GOPC, ACSL4, MAP3K1, MTX2, EPB41L5, GMPPB, ARL6IP5, SGMS1, ADAMTS13, RAB1B, SH3BGRL2, SLC35C1, CHIC2, EHD3, SGTB, HEXA, ACTG1, FAM135A, PHKA1, ACTR2, ZDHHC12, MBTD1, NCOA4, UPK3BL1, GJB5, FAM167A, TP53INP2, GOLGA3, PAPSS1, TFPI, KLF5, PIGY, PGRMC1, LMLN, EMC7, TMEM245, LMBRD2, PER2, PEX11A, FAM131B, ACSL5, BNIP2, AQR, TMX4, CHPF2, CAPN10, F2RL1, PDPR, ZCCHC17, KLHL4, GUSB, TMEM63C, PDZRN4, BICC1, SLC4A4, SDCCAG8, CPLX2, FBXO11, LGALS8, CAB39L, TOP2B, SELENBP1, CCL28, RNF38, CNOT6L, ESCO2, CYP4V2, SELENOW, TIMM17A, ATP6V0A1, CCBE1, PPTC7, MBOAT1, ASB1, IDH1, AGMAT, NCS1, TICRR, EZR, ZC3H11A, COLEC10, VWCE, ZFPM1, ENC1, ITPR3, HPGDS, MCU, RASSF9, EVA1B, MAPK8IP1, PTPN1, ZMYM3, GSE1, ABCA8, CAV2, RUMY1, KCNJ8, PDHA1, CDH6, RHBDL3, NR2F1, WNT4, KIAA0930, CDK15, ANKRD44, TMEM223, HNRNPU, PLA1A, FAM120B, TRMT61A, EGR3, DISC1, STXBP5L, SCNN1A, ALAS1, DPP4, HECW1, AP1S2, L3MBTL3, KCNT2, EPHA1, NOP14, VCP, RAB21, CBY1, ANO10, SERPINB5, TMEM64, KLC1, ITGB1BP1, CMC2, CELSR2, APP, F10, UBL7, PIK3C2A, MED15, SMAD6, CLK4, TXNL1, CPN1, HKDC1, CFAP263, ZNF395, AK7, ACSS1, IBTK, PWWP2B, PARP12, RNF170, UBE2V1, PLCD3, MIPEP, CTDSPL, PDCD5, BBOX1, CREM, USP36, CLCN3, ATP10B, PPP1R26, PABIR1, PGAP4, PAPLN, MMD, PCSK1, CASP7, YKT6, MARCO, NPLOC4, RARRES1, PIK3AP1, PPARGC1B, CLCN1, PTPN12, MFN2, PCYT2, KIF7, CLASP1, ALDH1A2, GPD2, CPQ, S100A1, PHC1, PTK2, ZDHHC23, GGT1, IGF2, TWF2, TDG, FCN2, SFT2D2, KLHL15, TMBIM6, IGF1R, WASHC5, TRIM8, DYNLT3, B4GALT4, KNDC1, SNX17, IGFALS, STX8, PTPRB, HACD1, TBC1D12, SORD, CREG1, EBNA1BP2, NHS, PRKCZ, IL1RAPL2, WDR26, BDH2, MAP1LC3B, NHSL3, ANKRD13B, C1QTNF7, KCNK5, B3GNT7, GAS1, MED12, NKX2-1, PCF11, MCF2, PLPBP, RAD54L2, STK39, SLC26A9, ACO1, STAT1, ABHD12B, RETSAT, GPX4, SPPL2A, PLCD1, CHRNB1, PHF20, ARL15, HAUS6, NIPAL2, SETD3, TTL, SSH1, BAAT, TRAF5, STXBP6, CD4, DDR2, CILP, EHD4, MBTPS1, CD300LG, HIPK2, RNF213, GRIK4, RAB5B, PSMD14, LMO2, CRISPLD1, DAPK1, SLC25A15, PGM5, KRT7, SRGAP2, RHBDD1, OPA1, CD164, SLC25A19, CABLES1, LYN, ATP12A, MDC1, LPAR3, MSMB, TMEM119, TNRC18, VAT1, KCTD15, SLC1A6, PACSIN2, MUC16, HSD17B12, SETD9, RPL39, AIFM2, BCAP31, TUBGCP4, KCTD5, NME5, TBCEL, TLR3, SOD1, TMF1, DCAF7, YIPF3, SERHL2, TEX2, EIF5, HSD17B7, GPR68, SRXN1, IDE, IRAK2, TMX2, FUNDC2, ANXA1, EMILIN1, RFC1, CLIC3, LPIN1, MGAT4B, RFTN2, TNFRSF10B, NUP88, APLF, EXOG, PBXIP1, PTGS2, IKBKB, SRRM1, ELOVL5, NACC2, CCDC69, FGFR2, CLDN18, STAU1, NBAS, SLC9A6, CRELD1, OTUD5, FAAH, SRPK1, GAREM1, GPR162, CHST15, UFSP2, EEPD1, CDS2, ARSL, LAD1, TBX22, PRDX4, ZNF518B, KDM2A, EIF2AK2, BTF3L4, ADCY3, RAC3, IFFO2, SAFB, TP63, EXOC3, PROCR, ENPP2, ERBB3, AGTR2, PTGS1, ODAD4, FREM1, POLR1D, BRD1, GRHL1, SLC7A10, PLEKHM3, ADHFE1, MMGT1, FBRSL1, CREB1, GPR107, RALBP1, DOK2, DCAF6, COPS7A, CNTN4, LRRC27, MRPL4, GNL2, EXTL3, CAAP1, NDUFS7, ETNPPL, ELK3, PAQR8, CRAT, DHCR7, GALK2, WBP2, CTCF, GPAA1, SUCNR1, FANCA, BMP7, AK2, FERMT1, SEC62, CBX7, PGF, COQ10A, ZNG1A, CCNI2, CREBBP, PAWR, WT1, SLC20A2, PHF12, SLC9B2, ZFAND3, MRPL34, AJAP1, IRF7, ANTXR2, SULF1, TOX2, CTSB, NCLN, ZC3H12C, ABCC3, KRT19, NELFCD, NUP210L, PLAAT1, EPC2, ADPRH, RSU1, IKBIP, HS1BP3, TIPARP, TWSG1, SBDS, TANGO2, TLR5, CHCHD2, KIAA0753, GOLGA2, FN3K, IGDCC4, FNTA, SLC39A14, WARS1, HAUS3, MAPK12, PPARG, IGF2BP2, HDAC4, COPS5, ADCYAP1R1, CFAP91, SAXO6, MFN1, ANKIB1, CDS1, LYG2, RNF20, KIF1A, GALNT11, CDIP1, STX7, MYO1C, PRELID3B, UBXN4, TRAPPC4, ERCC3, CACFD1, STK35, OSBPL3, HYCC1, EMC1, ORAI1, RGS19, GPRC5A, TSC22D1, ARFGEF3, RAB11A, ADAMTSL2, KRT8, TACC2, SOWAHA, FAF1, SMIM19, GALNT17, KDM4B, GPC4, FRMPD3, FNTB, FARP1, CAVIN2, RBM39, SSPN, PAPPA2, HMGN4, HINT3, BMPER, SLC25A11, LURAP1, TMEM41B, HSPA13, LOXL3, CEP68, SLC43A2, OAF, EXOC4, EPCAM, PCGF5, MPC1, FN3KRP, FSTL3, TMEM65, AP3B1, SLC49A4, TTC8, BET1L, ATP6V1D, MUC13, SCN4B, TMEM68, RPGRIP1L, PRDX3, INTS10, CCNG1, ARHGAP10, BRPF3, C7, PLAA, SPSB1, CACNB2, UBFD1, CLGN, CREG2, COL28A1, TPRG1L, HSD11B1L, SFTPC, RAB23, CTTNBP2, SOX6, CRTAP, ABHD2, MTF1, GPC3, HPS4, CCPG1, ZBTB40, TENT4A, FGD3, SEC16B, PELO, CAPN6, PKDREJ, BLOC1S1, EPDR1, C11orf24, TXNRD1, BLMH, RUSC2, CARD19, CLPX, PPP3CB, FBXO7, SLC38A2, TSLIG3A, DKK2, DARS1, SLF2, YTHDF3, EIF4G2, PARP8, CCDC15, MAZ, SLIT1, WNT5A, F2, SLC1A7, CCDC82, DECR1, SH2B3, ACAT2, TSPAN4, RAB18, EIF4H, DLST, QPCTL, COPS2, PURA, HOXB5, EXT1, NUP205, CUL9, MMD2, TMEM268, CLDN1, FAM43A, MAPK1, CIAO1, SHISA5, RTCB, TNFSF10, TARS1, ABHD3, PPP1R3D, ORC4, MAU2, SARDH, IGFBP2, SLITRK1, SUN1, PSMD2, SLC46A2, PRR5L, RHOJ, RHPN1, DCAF1, BDKRB2, TBCA, MSL2, MGST3, RNF19A, GRK6, STXBP4, SCUBE1, TBC1D22A, CEP85L, GCLM, BRK1, ZDBF2, DOCK4, RFFL, RAD23A, SYNGR2, CDHR3, TLCD3A, FBXO9, G3BP2, PSME3, TTC1, ZMAT4, NAA40, TPRN, SYTL1, ERI1, ALCAM, NAP1L4, TGM2, KLF3, WNK2, ICA1, TNFAIP2, MSRB1, B3GALT2, AGTR1, ULK2, XIAP, RNF43, LGMN, PLEKHA7, EIF4E, PLCD4, PSAP, LRR1, RBPMS, UAP1, SKP2, EIF5B, RAB11FIP2, DNAJA2, UCK1, TMTC4, SLIT2, SLC16A9, FPGS, ARHGEF4, GLT8D2, ACBD5, CAND1, GNAI3, CSF1R, MAP1LC3A, TNFSF11, IL1R1, ESRP2, PSMD11, THAP4, ATRN, GFRA3, FKBP8, ROR2, ENOX1, KANSL1L, MIER1, STUB1, RNH1, PRPF6, CCDC6, SLC41A3, AQP1, HNMT, PLXDC2, SOX9, ZBTB33, USP43, UBN2, CDCP1, R3HCC1, CD55, STEAP4, CCDC112, UGP2, CRB2, CACHD1, LDLRAP1, TCN2, VEGFD, VPS37C, CTNS, NACAD, ATG3, RSBN1L, TRAPPC3, SKP1, CAPZB, CP, PSEN1, VPS53, RBPJ, SPICE1, NDUFB8, CDC42BPA, ITGB3BP, ZBTB37, GALNT3, NIPA1, ARHGEF26, KSR1, PCYOX1, NFE2L1, DNAJA1, CHAF1B, FAM76B, ALDH1A1, COL6A2, ZNF365, CNOT1, BLCAP, PPIA, PIGP, B3GALNT1, NCOR1, SPG7, INPP5A, CABLES2, MITD1, CDKN1C, SGCG, DCAF12, CD200, SH3BGRL, YWHAG, L3MBTL1, PRPSAP2, SLC43A3, ADRA2A, FGL2, ARHGAP42, TBL1XR1, LRSAM1, SULT4A1, ALDOC, EPHA7, TRERF1, BRD2, NXPH2, ORMDL1, MSRB3, SLC25A22, PI4KA, KDM3A, NTHL1, SLC41A2, IPO13, XPNPEP1, MVD, SQSTM1, RGS2, HEPH, SMPDL3A, ANXA5, CPEB2, SHISA2, TRAF6, PI4KB, RAB10, CNP, SRPRA, NRF1, SLC22A5, KCNQ3, ITGA8, MTA1, YBX3, PLEKHJ1, COPS4, RD3, AMFR, TRA2A, LAS1L, TTC12, PSMD7, TRPC4, MSL1, BEND7, DMD, UBP1, SMOC2, ZNF638, UNC5C, ATG9A, RND3, EMP2, HSF2, TTLL12, THRSP, RAB2A, STAM2, FAAP100, GPR146, GMPR, SPATA20, KCNQ1, CLVS2, MAGI3, DCPH1, USP49, CRACR2B, AMPD3, IRF1, GLOD4, CFAP251, YWHAQ, SUPT7L, PANX1, WASF3, ADORA2A, DBNDD2, QSOX2, NELFA, NRIP1, WLS, BTD, STON2, SYNJ2, PTGR1, BARX2, OSBPL5, NPHP4, DAB1, EML4, BTBD1, ARHGEF17, PKIG, LAMA3, UNC119, PCDHB15, FAM89A, COL27A1, SPTBN5, DSP, BBS9, TNIP3, BTBD10, RAB3IL1, DNER, REXO5, ST3GAL1, CLINT1, MAP3K3, KIAA1328, DLL1, DELE1, BLVRA, TC2N, KLHDC4, MFGE8, SEC22B, ARCN1, SESTD1, PPP1CC, AR, TLCD2, SPEG, SYPL2, PRKCD, AP3S1, SLC24A2, SACK1B, SLC8A3, ADAMTS17, PSMD1, RYBP, PKP4, OSGIN2, FAM120A, ELF1, SERTAD4, ATP6V0E1, ADAMTS2, UNC13C, BMPR1A, COPS8, XKRX, FZD5, FADS2, GIGYF2, AXIN2, MLLT10, KMT5A, OXSR1, AGO4, AKTIP, PDE1C, B3GLCT, SACM1L, ABCC5, TMEM170B, KIAA2013, PRKAR1A, PAFAH1B1, CDKL5, UST, ACOT9, KLC4, BACH2, WDR86, VWA5A, PDE4B, YIPF6, KLHL14, MAML2, CLTB, NECAB3, SLC66A3, ZHX1, HNRNPAB, TEK, CAP1, NLRC5, CGNL1, LMO7, UPK1B, SESN1, ITPKA, TLE3, H3-3B, ERGIC2, SLC30A4, PPP1R16B, FBXL15, PTMA, EIF1, ROCK1, ARFGAP3, ARHGEF12, RALB, CD36, KIAA1210, RNF8, ALG10, SORT1, CALM1, SCAI, ASAH1, PPP2CA, TMEM63A, PLA2G2E, OTUD4, PREP, ADAMTS15, TXNRD2, GNAZ, RNF185, LIMK2, PLEKHH3, DDRGK1, FBXL4, ECSCR, DPAGT1, CDV3, IDH3A, RXYLT1, USP7, STAG1, ST3GAL2, SDAD1, FTH1, ALG9, SVEP1, STBD1, CHMP4B, LDLR, CFL2, FAM117A, PGD, SEC63, TM2D1, CHM, MYSM1, HTR2A, SLC37A3, TTC39B, CUL3, CHRD, DOCK10, ATG9B, MXRA7, PIK3CB, CBLB, CNOT6, TASL, UBALD2, TRIM14, PPL, CANT1, POPDC2, FAM53A, SACK1D, CAMK2D, ATP11A, HOMER3, PRDM6, PAG1, PCMT1, CCDC127, LCOR, BBS4, KIF5B, SYT16, GNE, FJX1, GPT2, MYCBPAP, WWC2, CD99L2, INA, TOX, SLC39A13, SRD5A2, IFIH1, TBC1D8, FGF9, MMRN1, SLC35B2, COMMD1, EXPH5, ASXL1, UQCRB, JADE1, NANS, MLXIP, SPAG16, MCTP2, MATN3, SLC12A7, APOA5, IER5L, SYNE1, MPC2, ENPP1, BCL9, SEM1, TIMP2, NMT1, VWA8, RBM38, UBE2H, GSDMA, BCL2L15, LAMP3, SELENOI, DTL, AXIN1, GNPNAT1, PSMD12, ZFAND2A, PGPEP1L, LVRN, PTPMT1, GRAMD2B, TFPI2, UBXN6, ATXN7L1, FOXP1, KLB, AZIN1, ARB2A, RTF1, SLC35D3, RASSF6, XPO6, STARD13, PARK7, MGLL, SMC4, CTDNEP1, TTLL1, MAN1B1, CIDEA, FAM13A, GABARAPL1, CHD1L, DRP2, EPB41, TMC3, EXOC7, EPC1, AZIN2, VSTM2B, GAS2L1, EMC2, PHTF2, LASP1, IRF2BP2, ATE1, SLC25A39, SPAG6, NENF, SIN3A, ST3GAL6, CAPN14, UQCRQ, COQ4, HK1, LANCL1, FGD6, RPS6KC1, GLYR1, GPR12, RASD1, PRDX6, MED13L, SPEN, ENTPD2, KPNA4, NT5M, UNK, SCAMP2, NPNT, PGAP1, SMOC1, MDH1, VTA1, CREB3L2, GPR37, SERP1, SAR1B, ATRNL1, HGF, MGAT5, BRMS1L, MSLN, TMEM38A, SUGP1, MAPRE3, TMPRSS9, HOXA4, CDH1, ESPL1, USP14, TMEM43, IL13RA1, PLS3, CRTAC1, RAB7B
Column: 12864_2021_7423_MOESM3_ESM.xlsx-common_DEGs_across_two_compar-gene_symbol
Caption: 2846 upregulated and 2616 downregulated DEGs in the FL vs. LL comparison (Additional file **3**)  Additional file 3: Table S2. Summary of genes within consensus modules and DEGs within FL vs. LL and HG vs. LG

Genes (1595): CDC42, CLDN1, LAMP3, PABIR1, ACSS1, GPC3, CD4, LMLN, PIAS1, RPGRIP1L, PLCD3, MYSM1, CEBPA, ASB1, C11orf24, ITPKA, CXCR4, SLC18A1, CLDN2, ACBD7, KCTD5, UQCRB, PDE5A, ADAMTS17, B3GALT2, LRR1, INPP5A, SPICE1, GOLGA3, TXNRD2, PTGS1, DHRS3, ADCY3, AXIN1, TOX2, CHST12, PTPN11, MPL, ACTR1A, RSBN1L, MGST1, DNAJB2, CLTB, BECN1, LAS1L, CREG2, ALDOC, LGALS8, GPR12, STK25, G6PC3, TNRC6C, UBN2, CDCP1, GNA12, JMJD8, PLPBP, BCL9, HPGDS, SLCO2A1, ARHGEF4, CAPN14, CWC22, CPQ, GDE1, RTCB, SDCCAG8, WDR37, FAM76B, TMEM119, ZHX1, GRAMD1C, NLRC5, USP14, HNRNPAB, SCAMP2, LGI2, TRIM8, PTPRF, CD99L2, SYTL2, ERBB3, FGFR3, CD55, TTC38, TIMP2, TBC1D22A, MEIS1, GAP43, LCA5, HS6ST1, TLR5, CLASP1, GNL2, SULF1, TDRD7, IPO11, PGRMC1, ADH1C, ROR2, PEAK3, ARHGEF6, PELO, ENPP1, HOXB3, SLC46A1, TMBIM6, STX8, CRY1, HECW1, L3MBTL1, SSPN, ALPK1, P4HA3, UBFD1, TBL2, MDFI, PDE10A, FBXL3, CHST11, PAWR, ACAT2, GRIK4, NMT1, GALNT7, PAG1, GPR68, PRPF6, PGAP1, CCPG1, GAA, FJX1, MKNK2, SERPINB5, GBE1, TBL1XR1, COPS5, PSMA3, MGAT5, PARD6B, ARB2A, MMD2, FOXP1, IPO13, EXOC4, TNFSF11, BRMS1L, LMBRD2, YDJC, EDN1, C14orf132, CLDN18, EPC1, FAM167B, DEPTOR, ITGA8, FAM13A, PAQR8, CFTR, CGNL1, CCDC6, TIFA, BAAT, THAP4, MORN4, PLXDC2, FANCA, GPD2, USP20, DNER, UBXN6, ZBTB37, MFGE8, SLC25A1, ORC4, BMPER, USP25, SLC22A4, NDUFAF5, CHMP2B, PLIN4, ALDH1A1, NECAB3, YIPF3, CLVS2, B3GLCT, EPC2, SRD5A2, GSE1, KDM2A, XPO6, WASF3, NHSL3, MIDEAS, SMOC2, CAVIN2, KCNK5, MSL2, CNN2, TNFRSF10B, GRAMD2B, KLC4, GABARAPL1, ADAMTSL2, GALNT11, ZNF532, CDS1, GPC1, KCNT2, ADAMTS14, UQCR11, GGCX, KRT18, HSD11B1L, SYNJ2, PAXX, ANKRD13B, PLA2G2E, GOLGA2, TRIM37, B3GNT9, NLN, RNF170, SSTR2, TFPI2, GIGYF2, SLC38A9, PBX3, MDH1, PTP4A3, B3GNT7, FAM131B, IRS4, PSMC5, ERGIC2, TOX, PCMT1, ASAH1, SAXO6, MDC1, CLDN3, SRD5A3, CCDC82, NRF1, KIAA2013, GBA2, INPP5K, UAP1, EPDR1, ARSL, RAB10, TMEM63A, HEPH, BICC1, NBEAL2, CAPN6, TMPRSS9, TPRG1L, POLD3, CHCHD2, PRELID3B, UPK1B, RASD1, SLC38A10, STBD1, TGM2, SRPRA, KLHL4, SETD3, PSMA4, DENND11, GRK6, P2RX1, ASRGL1, CD82, KCNH1, CHID1, HDHD3, YKT6, GPATCH1, SPPL2A, TRAF6, FAM135A, IL1R1, ST3GAL6, CRTAC1, NAP1L1, MED13L, BLVRA, SLC7A2, RAB5A, HACD2, FAAH, PARP12, KCTD10, HSD17B12, SMAD7, MND1, MCU, PWWP2B, NMRK2, SHB, OTUD4, PXMP4, PTPRN2, CAPZB, GPAA1, DNAJC3, FURIN, MCTP2, COL6A2, BBOX1, ATP10B, TIMELESS, ATP6V1D, AIG1, FBXL15, SPTBN5, NRDC, DOCK3, UBE2D1, CETN3, CPLX2, KRT19, PTPN3, CLSTN2, RELN, TRIM24, FZD5, PCGF5, DUSP14, EXOC3L4, RBPJ, NAP1L4, PIK3AP1, PPDPF, CD200, HSF2, STAM2, GPR132, TBCA, SOX6, RGS2, KIAA1210, GPC4, BAG5, DRP2, ZFPM1, TXNRD1, HDAC4, EPCAM, WNK2, CRTAP, PNPLA7, RAB2A, PRDX3, POLR1D, DAB1, KDM4B, RAB1B, B3GALNT1, CTNS, CAMK2D, ALG9, GOPC, NACC2, SLCO3A1, ABI1, TRERF1, MAL, ADAMTS15, CSPP1, BBS12, GAB3, TTC29, JADE1, ITM2C, ZBTB40, PLEKHA7, LMAN1, MITD1, FERMT1, BARX2, DYNLL2, RHPN1, MSRB1, SLIT1, CLIC3, NKX2-1, NPHP4, INTS10, PPP2CA, RAB5B, CPEB2, YWHAQ, KDELR3, STARD13, TMEM254, CHSY1, RPLP1, IGF1R, FARP1, BRD2, RARRES1, SLC24A2, ARHGAP42, TWSG1, FOXJ2, NPLOC4, STXBP5L, TMEM41B, CIDEA, HS3ST1, CIMAP2, KLF3, UST, STK35, HKDC1, FH, RFC1, MVD, PRDM6, TMEM62, LYG2, YBX3, MCAT, LIPE, PCSK1, BTBD1, MCFD2, SLC47A1, SULT4A1, PFN2, CACHD1, GAS2L1, TARS1, SOD1, MMRN1, B3GALNT2, PAFAH1B1, KIAA0753, LASP1, RNF8, TMEFF2, PACSIN3, ATXN7L1, CLN5, PACSIN2, CA2, FBXO11, EMILIN1, BSDC1, KIAA1328, ALG10, SERF2, GRIK1, SLC22A31, CILP, GPX4, ERI1, TRABD2B, HACD1, MSLN, SELENOW, CARD19, SGTB, DISP1, MBTPS1, PTPA, SOAT1, SPOPL, SS18, BTF3L4, GLOD4, SLU7, FCN2, CLGN, SNRPF, F2RL1, ENC1, SGCG, XKRX, CAP1, MATN4, ZNG1A, WASHC5, PROCR, RASSF7, UNC5D, SYT16, MRPL34, PREP, SPAG16, AJAP1, SLC25A22, EPB41L5, BGLAP, HTR2A, GMPPA, PLAA, TMC3, STAU1, UMODL1, SPON1, ZFAND3, GSDMA, KCNJ8, ABHD2, MPP1, FABP3, CCNG1, GPR107, TACC2, HOXA4, GRIA3, MYCBPAP, SLC39A14, KDELR2, RPL39, PER2, CUL3, TSC22D1, ABHD3, CTCF, SELENOS, EHD3, NIPAL2, BMP7, GJB5, DDIT3, TEX2, CREBBP, ELF1, EIF4H, TBC1D8, C1QTNF7, TRAPPC4, PTK2, TLCD3A, ALPL, TCF20, SORD, S100A1, CRLF1, PLAU, KNDC1, GAS1, EIF1, MPC2, ADCYAP1R1, SCAMP3, PRDX6, FBXO7, GDI2, PPIP5K2, PPP1R3D, TFPI, GHITM, MDH1B, TTC12, PAPPA, MUC13, EXT1, EZR, CMC2, HSP90AB1, STAU2, SF3B1, GPT2, GPR146, MEGF10, DPP7, PTPN12, CCL28, ADCY2, MARCO, TNS4, TMEM175, AGO4, CAAP1, UNC13C, SEC62, PCYT2, ZDHHC12, SFTPC, ARSH, PSME3, ARHGAP12, RALGPS1, SLC43A2, AKTIP, ELF3, COL27A1, ATG3, BRD3, PTPN1, TMEM170B, EPHA7, WNT5A, TUBA4A, MTPN, ST3GAL4, FYCO1, CAVIN1, CAV2, ARFGAP3, SASS6, RBM38, SLC37A3, KRT14, EMP2, GMPPB, ARHGEF10L, HID1, KLC1, PGR, NELFCD, LPIN1, KIF1A, DNAJC19, HOXB2, TTLL1, PTPRB, GPR156, DDRGK1, ELK3, SRXN1, FGF9, AMFR, SLC25A11, KLHL15, SRRM1, SEC63, BET1L, UBP1, AQR, PDE9A, EXOC7, TMEM198, PALMD, PLS3, ZNF488, RHBDD1, BLTP3A, IGFALS, TSPAN4, ZMYM3, ARHGEF17, PCYOX1, LURAP1, RABEP1, ZDHHC20, CIZ1, PIK3C2A, RETREG2, SLC36A4, DISC1, LRRN4, TOP2B, PIGY, AGTR2, IL1RAP, SHISA5, MAZ, PSMD14, TXNDC11, PHF20, SH3TC2, ATRN, HGF, VTA1, DHCR24, SUB1, NTHL1, SCNN1A, GNAI3, WWC2, CNTN4, SCD, MCF2, NUP210L, R3HCC1, PCBD2, CCNI2, ATXN7, DMTF1, PDPR, IGF2, NME5, SKP1, FBXW4, SMOC1, TBX1, TMC7, ADIPOR1, CGN, MEMO1, MBLAC2, FBRSL1, SEL1L3, KLHDC4, TANGO2, KDM3A, NDUFV3, PTPMT1, PKP1, SH3BGRL2, CARD10, LMTK1, GALNT17, VSTM2B, GMPR, ZNF365, PGM1, PLD1, FAM120A, MUC16, IKBIP, HIPK2, FGFRL1, GDA, MAU2, HK1, SLC8A3, WSB2, LRP12, TIMM17A, PAPPA2, DDAH1, CACFD1, CLCN3, EVA1B, FBXL8, CFH, SAR1A, PLEKHJ1, NCS1, ZBTB33, MGST3, CAPRIN2, SLC25A42, MPST, GNE, RAB11A, ZCCHC17, PPIF, BAZ1A, ENPP2, DCLK1, MAGI3, EIF4G2, LDLR, CACNB2, SRGAP2, FAM107B, BCL2L15, HOXB6, SUPT7L, PLCL1, PHTF2, PSMD6, IGF2BP2, HAGH, RTF1, CYP4V2, CLCN1, LGMN, IRF2BP2, NHS, KLB, SPRYD7, SLC20A2, FAM117A, BACH2, CBFA2T3, APOA1, SARM1, ADRA2A, INA, WNT4, IRF7, KLF9, EXTL3, DCAF7, KCNK1, YTHDF3, MIPEP, CDC42BPA, NCOA4, MAPK8IP1, B4GALT4, ITPRIPL2, USP44, SYNGR2, DCAF1, XPNPEP1, CELSR2, DCPH1, UBE2Q2, KPNA3, SHISA2, GUSB, ITPR3, BLCAP, CEP68, SACK1D, FOCAD, TDG, EDN2, ARHGEF12, NCOR1, TRMT61A, SH2B3, LAD1, RNF6, FGD6, KIF21B, SLF2, FTH1, TSKU, NT5M, RNF19A, ADGRB3, GAREM1, TPRN, TXNL1, TRMT2A, PDZRN4, SMIM19, SDF4, ATRNL1, SEC14L1, NUP50, ATP12A, UPK3BL1, DOK2, SAFB, KLF5, VWA8, MAN1B1, AXIN2, SCEL, SCAI, SLC9A6, PRKAR1A, VWA1, BMPR1A, MTX2, RALBP1, SLITRK1, ZDHHC23, ZMAT4, ADHFE1, LRSAM1, TGIF1, GGT1, FRS3, ABCA8, SAR1B, TTC1, XPO1, DBNDD2, TENT4A, HSPA13, CDH3, NANS, REV1, MAPK1, GLYR1, TMEM68, ORMDL1, PHC1, NDUFS7, SLC45A1, FAM89A, KDF1, CCDC112, MAP3K1, STXBP6, WT1, USP49, DTL, MCCC2, STAC, KLF7, PURA, SLC4A11, KMT5A, CELSR1, FNTA, TSPO, PHLDA1, ZNF395, SERHL2, FADS2, UNC119, MAP1LC3B, UNC79, HDAC9, PARP8, ARL8B, UBALD2, PLA2G15, SMPDL3A, TRIM14, KCNC2, ZMAT5, ADAMTS2, TAX1BP1, MTUS2, ARL15, SLC16A5, CRIP1, AIFM2, TIPARP, PLCB1, IGDCC4, KCNQ1, RALB, KRT8, SUCNR1, ZC3H7B, KLHL25, PDGFC, ARL6IP5, TOM1L2, ATG4B, RXYLT1, RNF43, CHMP4B, RAD54L2, ST6GALNAC6, OTUB1, DSP, BMP2, GEM, TMEM65, FEZ1, STAG1, TMEM229B, ESCO2, CHST15, BRD1, SLC66A2, DNAJA1, ST3GAL2, TMEM38A, FZD10, CLINT1, CNOT1, SLC30A9, UNK, TUBGCP4, IBTK, CRB2, SYNE1, ALCAM, EIF4E3, TTL, CDK7, WLS, UGP2, HEXA, HS1BP3, BACE2, ITGB6, PKP4, SLC16A6, ACBD5, TASL, CAND1, SELENBP1, SERPING1, PANX1, RANBP3L, CCBE1, EPHX1, P3H2, TNRC18, IGFBP2, FOXRED2, BCAP31, AK2, PPT1, EMC7, CNP, IL13RA1, EGR3, CD300LG, TFG, UBXN4, KCTD20, BRPF3, ATP11A, CSNK2A1, ACTG1, ACTR2, PMEPA1, ERCC3, KIF7, AMOT, FN3K, LPAR3, SLC35C1, LCOR, ANO10, SESTD1, TOR4A, CCDC73, ZC3H11A, TLCD4, SH3GLB1, SERTAD4, ST14, SLC40A1, FBXO22, SEC16B, CIAO1, TRPC4, MLXIP, STXBP4, NXPH2, USP36, PLEKHN1, PDHA1, BLMH, KTN1, FKBP8, PSAP, LVRN, SLC4A4, MID2, SARDH, CFAP91, ITGB1BP1, COPS9, SACK1B, ARFGEF3, ADRM1, GFRA3, CDT1, GATA3, PLEKHM3, COPS8, ARID3A, HINT3, COPB1, RPS6KC1, APP, PDCD5, ARHGEF26, ITGB4, DESI1, QSOX2, TTC36, PI4KA, PPARG, MXRA7, SLC47A2, TNFSF10, FGFR2, BEND7, RFFL, IFIH1, PTGR1, RNF41, SERP1, SDAD1, NIPA1, TRA2A, MBTD1, PTMA, SVEP1, RAC3, THRSP, PPTC7, ACOT9, IDE, CD164, ULK2, CHRNA6, HSD17B7, FLI1, SESN1, DNAL1, DSG2, AP1S2, IGSF9, FN3KRP, CRISPLD1, SEMA3G, SLC1A7, OAF, STRAP, NUP88, ECSCR, STX12, PSMD1, IQGAP2, DNAJB9, CFAP263, CAPN10, OSGIN2, FAM53A, EVPL, COPS3, PITPNA, RNH1, SIN3A, PRKCD, SYTL1, EIF3J, SACM1L, RBPMS, UBE3A, IDH1, XPR1, SORT1, MFN2, AP3S1, BBS9, UBE2H, MATN3, DKK2, MSL1, KRT7, GLTP, CTNNBIP1, WARS1, PSMD3, NPNT, FREM1, CPN1, SPATA20, TMEM245, ACSL5, BRK1, YWHAG, PRPSAP2, VPS53, NBAS, RABIF, IL1RAPL2, DPAGT1, LMO2, KCTD9, MPC1, EPB41L1, TMEM268, ZMIZ1, USP5, AGTR1, EBNA1BP2, CEP85L, CHM, NRIP1, ENTPD2, ANTXR2, CBX7, SLC41A3, SOWAHA, FASN, MAST3, ZC3H6, ALDH1A2, TMEM255B, STEAP3, ACAN, RHOJ, SETD9, ADSS1, PSMD12, GREM1, SMAD6, NFASC, CRAT, PKIG, COPS7A, ETNPPL, DHCR7, DGCR6L, LANCL1, PSEN1, CYB5A, CABLES2, MMGT1, CDK15, GCLM, MGLL, WDR26, ESRP2, SLC7A10, SLC25A19, PLPPR5, TSLIG3A, ABCC3, AZIN1, UCK1, PHF12, ERO1A, SLC25A15, HOXB5, SOX9, IDH3A, NR2F1, ZC3H12C, DARS1, RAB7B, CDV3, SPEG, HRAS, SLC41A2, SEC22B, TM2D1, SGMS1, LMX1A, ABHD12B, ESPL1, NEXN, RXRG, GNPNAT1, YIPF6, SLC16A9, PRKCZ, RNF38, SFRP4, PPP3CB, LAMA3, L3MBTL3, GPAT3, ZCCHC2, GTF2H5, LDLRAP1, GBP7, TMEM64, VWCE, RILPL2, RAB18, NENF, TICRR, BBS7, PDE1C, DCAF6, STON2, ACOX1, RPE, SEM1, STEAP4, DNASE1L3, TBCEL, FMO3, ZNF638, FBXO9, KANSL1L, TXNDC16, CCDC127, CCDC78, COPS4, ATE1, VIM, TTC39A, MIER1, TRAPPC3, SLC25A39, MIB1, EML4, MTA1, COQ10A, TLCD1, NPTX2, CAPN15, SCFD1, MYO1C, TMF1, AZIN2, WBP2, OPA1, ANKIB1, MED15, GNAZ, AR, ACSBG2, CITED2, ZDBF2, ANAPC11, HPS4, VDAC2, UFSP2, ZYX, SLC1A6, SDHD, UGT8, DCAF12, DOCK10, OSBPL5, PAPSS1, LRRC59, ABCC5, RAB23, ADPRH, SUCLA2, CMTM4, GPR37, CTTNBP2, LMO7, GALNT3, KPNA4, MLLT10, XIAP, CXADR, UQCRQ, PON2, BBS4, ANXA5, ATP6V0E1, EMC2, TMTC4, ARID2, RUMY1, SBDS, CREB3L2, BNIP2, ACSL4, UNC5C, DDX1, ZC3H4, NUP205, OTOR, GPRC5A, COX7A2L, CSF1R, MED12, KCTD15, VWA5A, PSMA5, CABLES1, ATG12, CDKN1C, PGM5, PARK7, RASSF9, PGPEP1L, WWC1, ASXL1, NACAD, TBX22, SPINT1, CTIF, RHOU, PLCD1, ST3GAL1, GALK2, COXFA4, FBXL4, TECPR1, LYN, OSBPL3, ALAS1, G3BP2, RAB21, KIF5B, CNPPD1, UBE2V1, EXOC3, KLF8, REXO5, SPAG6, CP, PPP1R16B, FAAP100, IKBKB, FPGS, MSRB3, EVL, PPARGC1B, ANXA1, NOXA1, CDS2, ERLIN2, SLC12A7, NUP160, VAT1, STX7, RYBP, IER5L, EPHA1, EEPD1, PGAP4, SERINC2, DYNC1LI2, PGF, PEX11A, PPP1R26, PGBD5, PSMD7, TRANK1, PPL, CNOT6L, CAPN2, FSTL3, RLF, GLT8D2, SKP2, SH3BGRL, SUN1, CAB39L, CHPF, PGD, ZNF622, SEC23A, TRAPPC5, AGMAT, TTC8, IRAK2, TLCD2, COMMD1, B3GNT5, IPCEF1, EIF4E, SERINC3, LRRC27, RNF185, SLC2A8, BLOC1S1, STK39, SQSTM1, DOCK4, JMJD1C, RFWD3, ENOX1, ARMC9, CORO2A, CDH1, SLC38A2, DEGS1, LIMD2, MGAT4B, ROCK1, C7, DUSP16, CLK4, RSU1, SPSB1, TMEM150C, RNF213, TLE3, AFF2, PLPP2, DLST, TMEM43, CDH6, MAPK12, CREG1, DENND3, MAML1, CALM1, AP3B1, TC2N, CRACR2B, NOP14, CTSB, TPGS1, USP43, KIAA0930, CHIC2, EIF2AK3, SLC49A4, FGL2, DNAJA2, LAMA5, MAPK1IP1L, CEP128, DDX60, SLC30A4, COLEC10, PTGS2, SAMD10, CLPX, WDR86, NUP155, ADORA2A, CELF6, GRHL1, ACO1, ARHGAP10, TMEM63C, SLC22A5, VEGFD, RBM39, BTBD10, TAS1R3, HNRNPU, SRPX, ADAMTS9, SPEN, PLAAT1, CBLB, CREB1, CD36, TNFAIP2, NAA40, CNOT6, TSPAN3, PPIA, VLDLR, TTLL12, DLL1, TEK, RAB11FIP2, PBXIP1, ELOVL5, RASSF6, MMD, EXPH5, AMPD3, SFT2D2, PIGP, COPS2, HAUS3, IRF1, SEC31B, TP63, MFN1, HYCC1, ME1, NDUFB8, BTD, TMX4, PRPF39, HNMT, PEBP4, ARCN1, RHBDL3, PSMA1, ZC4H2, TENT4B, DECR1, DELE1, SLC35B2, EIF5, ITGB3BP, SNX12, SLC35D3, IFFO2, LAMC2, EAF1, PRRG3, SLC43A3, NTN1, ATP8A1, PLEKHF1, TTC39B, SLC26A9, RFTN2, PTCHD3, ANXA2, CCDC15, DCDC2B, CHPF2, PPP1CC, AQP1, MAGI1, VPS26A, PKDREJ, NELFA, VCP, PIGR, FAM43A, UFL1, SSH1, SLC66A3, MBOAT1, SCUBE1, PLA1A, STMN3, ATG9A, SLCO5A1, KCNQ3, MAP1LC3A, KIF26B, RERG, PLA2G6, HAUS6, RETSAT, PRDX4, SELENOI, NFE2L1, SLC39A13, SCN4B, NPR3, PCF11, SPG7, OSBP2, ZFAND2A, RND3
Column: 12864_2021_7423_MOESM3_ESM.xlsx-Overlap_interDEGs_and_cons_modu-gene_symbol

Paper: PMC7876793
